Paper: PMC11534096
Gene lists read by software from the paper's tables and supplementary files (Rummagene). Names were converted to human gene symbols, whatever the organism studied; row order is not kept.

Column: keae397_supplementary_data.docx-0-Upregulated_APS_vs_HC
Genes (273): A1CF, ABCB11, ABCC12, ACAN, ACKR1, ADCY7, ADGRG7, ADM2, ADRA1D, AGT, AIFM3, AKR1B10, ANPEP, ANXA13, APLNR, APOB, APOC1, ARL4C, ARTN, ASPG, B3GNT4, BCAN, BHMT, C10orf71, C14orf180, C16orf54, C3, C4A, C4B, CAV3, CBLIF, CBLN3, CCDC194, CCL15, CCL19, CCL5, CD180, CD244, CD300A, CD33, CD48, CD52, CD68, CDH6, CEACAM5, CEBPA, CEMP1, CHAT, CHST13, CIMAP1B, CLRN3, CMKLR1, CMPK2, CNPY1, COL17A1, COMP, CPA4, CR2, CRHBP, CYP21A2, CYP24A1, CYP26B1, CYP26C1, CYTH4, DERL3, DHH, DPEP2, DPYS, DRD2, DRICH1, DTX4, DUX4, DYTN, E2F8, EHD3, ENPP7, EPSTI1, ERICH3, ERICH6B, EVI2B, F12, FAM151A, FAM163A, FCAMR, FCGR3A, FCN3, FCRL5, FGB, FMO1, FUT3, GAGE1, GAGE12F, GATA1, GATA4, GDA, GFAP, GGTLC2, GGTLC3, GJB2, GLP1R, GMNC, GNLY, GOLGA6L1, GOLGA6L2, GOLGA6L22, GOLGA6L6, GOLGA8F, GPA33, GPR183, HABP2, HERC6, HMOX1, HPD, IFI27, IFI44, IFI44L, IFI6, IGLL5, IGSF11, IL21R, IL22RA1, IL2RB, IL2RG, IQSEC3, ITGAL, ITGB2, KCNA2, KCNA3, KEL, KIF19, KLHDC7B, LAMP5, LGALS2, LGALS9B, LHX2, LHX6, LILRA1, LMX1A, LPAR3, LRP2, LRRC74A, LRTM3, LY6E, LYL1, MEGF11, MKI67, MROH2A, MUC12, MUC13, MUC17, MX1, MX2, MYH15, MYO1A, MYO1G, MZB1, NCF1, NEK6, NETO1, NKAIN4, NLRC3, NOD2, NPFFR2, NRARP, NXNL2, NYAP2, OAS1, OAS2, OAS3, OLFM4, OOSP3, OPN5, OR2T12, OR4N2, OTOF, OTOG, OTOGL, P2RY6, PAH, PARP15, PAX5, PDCD1, PGA5, PLA2G5, PLA2G7, PLEK, PLPP2, PLPPR5, PNLIPRP3, PPM1N, PRF1, PRR5, PSAT1, PSORS1C1, PSTPIP1, PTTG1, RAC2, RELL2, RELT, RHBDL1, RIMS1, RNF183, RNF212B, RSAD2, RUFY4, RUNDC3A, RXRG, SASH3, SCEL, SELPLG, SIGLEC1, SIGLEC6, SIRPG, SLAMF7, SLC13A5, SLC17A1, SLC17A3, SLC1A7, SLC22A12, SLC22A13, SLC22A14, SLC22A7, SLC30A8, SLC34A1, SLC47A2, SLC51B, SLC5A2, SLC6A11, SLC6A19, SLFN12L, SMCO2, SMLR1, SNX20, SOST, SOX18, SPACA3, SPIB, ST8SIA4, STC2, STEAP1, STMN2, STRIP2, SYNDIG1L, SYT16, SYT6, TBX5, TCF7, TFAP2D, TIFAB, TINAG, TLR7, TMC3, TMC8, TMEM132E, TMEM212, TMEM74, TMT1B, TNFSF14, TNNT3, TRAPPC3L, TRIM6, TRIM71, TSPAN18, TYMP, UBASH3A, VAV1, VSTM2B, WDFY4, WNT3A, XAF1, ZAP70, ZBP1, ZNF296

Column: keae397_supplementary_data.docx-1-Downregulated_APS_vs_HC
Genes (210): ABCA13, ABCA4, ACTG2, ADAMTS15, ADAMTS8, AGTR1, AKAP6, AKR1B1, AKR1C1, ALDH1A3, ANKRD2, ANKRD30BL, ANKRD37, APOD, AQP2, AQP3, AQP4, ARC, ARG2, ASPN, ATP1A1, ATP1B3, BTG2, CA8, CALCA, CALCR, CAPN6, CAVIN2, CCDC71L, CCN1, CCNB1IP1, CCNP, CEBPD, CHAC1, CHGB, CHST7, CLDN14, CLDN19, CLMP, CNN1, COL25A1, COL26A1, CRIPTO, CRISPLD2, CSRNP1, CYFIP2, DACH2, DDIT4L, DES, DNAH2, DNAJC19, DPT, ECRG4, EDN2, EDNRB, EGF, EGR1, EGR2, EGR3, EHF, ELF5, ELL2, EPCIP, ESRRB, F2RL3, FAM234B, FAM43A, FGF14, FHL5, FILIP1L, FKBP5, FMC1, FOSL2, FOXP2, FXYD4, GAD1, GADD45G, GALR1, GATA6, GCNT3, GDF15, GEM, GP2, GPM6B, GREB1L, GREM1, GREM2, GSTM3, HJV, HOMER1, HPSE2, HS6ST2, HSPA2, HSPB7, IGF2, IGFBP2, INS-IGF2, INSYN2A, IRGM, ITPRIP, KIAA0825, KLF9, KLRG2, LAG3, LINGO1, LONRF1, LPL, LRRC52, LTBP1, MAFF, MED12L, MELTF, MLF1, MMP19, MRPS6, MT1M, MUC15, NCAM1, NEFL, NELL1, NFATC2, NR4A1, NR4A2, NR4A3, NTF3, NUDT4, OLFM1, PADI2, PCDHB1, PDE3A, PDK4, PDLIM3, PFKFB3, PHLDA1, PID1, PLAU, PLEKHG4B, PLEKHS1, PPP1R1A, PRKAR2B, PROX1, PRSS16, PRSS35, PTCH2, PTGER2, PTGS2, RANBP3L, RASD1, RDH10, RDH8, RGS2, RHOBTB3, RND3, RP1, RSPO3, RYR2, S1PR3, SEMA6D, SERPINE1, SH3GL3, SHF, SHISA3, SIAH3, SIK1, SLC12A1, SLC14A2, SLC16A12, SLC19A2, SLC22A16, SLC25A18, SLC25A33, SLC26A3, SLC38A11, SLC4A11, SLC4A7, SLC5A3, SLC60A1, SLC7A1, SLCO1A2, SMIM38, SPINK13, SPTSSB, STC1, SULT2B1, SYBU, SYN3, SYNGR3, SYT1, SYT7, TACC1, TCIM, TENT5B, TFAP2C, TIMP3, TIMP4, TIPARP, TMEM207, TMEM238L, TMEM61, TUFT1, UMOD, UNCX, USP2, USP53, VAT1L, VCL, WNT7B, ZBTB16, ZFAND5, ZNF331

Column: keae397_supplementary_data.docx-2-UpRegulated_genes_APS_vs_SLE
Genes (72): ADGRG7, APOB, AREG, ASTL, BCAN, BLK, CACNA1I, CALY, CASP14, CCR7, CD1C, CD69, CEACAM20, CEACAM5, CEACAM6, CEMIP, CENPM, CLEC17A, CXCL9, CXCR4, DUX4, DYTN, EPHA8, EREG, FCAR, FCRL1, FLT3, GABRA5, GAGE12F, GFAP, GLDN, GOLGA6L2, GPR183, IL18RAP, IL1R2, IL7R, KASH5, KCNK17, KLRC2, KRT17, LHX2, LYPD8, MEP1A, MS4A1, MUC12, MUC13, MUC17, MUC5AC, MYB, NGB, NR4A3, NSG1, OLFM4, OTOF, PAX5, PGA3, PGA4, PGA5, PRR20C, RAB44, RBFOX3, RHEX, RIMS1, SCEL, SCML4, SERPINA3, SYNDIG1L, TERT, TMC3, TMPRSS6, TNFRSF13C, TREM1

Column: keae397_supplementary_data.docx-3-DownRegulated_APS_vs_SLE
Genes (110): ACTA1, ACTC1, ACTN2, ACTN3, ADIPOQ, AMPD1, ANKRD2, APOD, ARPP21, ASB5, ATP1A2, ATP2A1, C10orf71, CACNA1S, CALML3, CASQ1, CAVIN4, CCL8, CILP, CKM, CMYA5, CSRP3, DACH2, DDIT4L, DES, DPT, ECRG4, EEF1A2, EGF, EMILIN3, ENO3, FABP5, FBXO40, FLNC, G0S2, GC, HHATL, HRC, HSD17B2, HSPA2, HSPB7, IGF2, IGFN1, INS-IGF2, KLHL31, KLHL41, LMOD3, MB, MEOX2, MUC15, MYBPC1, MYBPC2, MYH1, MYH13, MYH2, MYH3, MYH6, MYH7, MYH7B, MYH8, MYLK2, MYOC, MYOT, MYOZ1, MYOZ2, MYOZ3, MYPN, NEB, NRAP, OLFM1, OR2T11, PDLIM3, PERM1, PGAM2, PLAU, PLIN4, PPP1R1A, PRG4, PROX1, PYGM, RBM24, RBP4, RPL3L, RYR1, SH3GL3, SLC2A4, SLC4A11, SLC7A13, SMIM38, SMPX, SMTNL1, SMYD1, SPTB, STAC3, STC1, SYNPO2L, SYT1, THBS4, TMEM207, TNNC2, TNNI1, TNNT1, TNNT3, TPM2, TRDN, TRIM54, TTN, TXLNB, UMOD, XIRP2
